Paper: PMC10644316
Source: Rummagene, which extracts columns of genes from supplementary tables. Genes are given as human symbols even where the study used another organism, and not in the table's order.

Column: fcimb-13-1278754.nxml--MMP
Caption: Boushell et al., 2011; Vidal et al., 2014 according to the JBI tool ( **Tables 2**)  Summary of the findings of the qualitative, quantitative, and certainty of the evidence produced analyses for MMPs in the included studiesMMP-2MMP-8MMP-9MMP-13MMP-20CT-B
Genes (5): MMP13 MMP2 MMP20 MMP8 MMP9
